Source: Rummagene, which extracts columns of genes from supplementary tables. Genes are given as human symbols even where the study used another organism, and not in the table's order.

Genes (56): TENM3 PNPLA6 ARID1B EPB41L1 BCR NKX2-5 SMOC1 KCNAB2 ACAN TRAPPC9 CREBBP CDH23 POLD1 SPTAN1 SMAD3 NFIX TCF4 POC1A COL27A1 RIN2 AUTS2 CDK5RAP2 ZBTB20 XYLT1 SH3BP2 SPEG PLEC CC2D1A COL2A1 AHDC1 SATB2 TECPR2 CDON PDE6A GLI3 FOXP1 PRKCD LETM1 WWOX NDST1 PLXND1 KCNK9 COL9A3 ALX4 PHF21A COL18A1 MEIS2 ZNF423 CHD7 TGFBR2 ALPL GLI2 TRPV4 CAMTA1 COL5A1 SOX9
Column: 41467_2020_15020_MOESM6_ESM.xlsx-Face-Supplementary_Data_5_DMRs_in_genes_affecting_the_facial_skeleton
Caption: Our analyses identified **5**  Supplementary Data 5

Genes (26): COL2A1 POLD1 SDHA POC1A NFIX SH3BP2 RIN2 XYLT1 CREBBP SPEG GLI3 ALPL COLQ TGFBR2 SATB2 HNRNPA1 WWOX MEIS2 TRPV4 SOX9 PI4KA GNAL AHDC1 ACAN CHD7 PLXND1
Column: 41467_2020_15020_MOESM6_ESM.xlsx-Larynx-Supplementary_Data_5_DMRs_in_genes_affecting_the_larynx_and_vocal_tract
Caption: Our analyses identified **5**  Supplementary Data 5

Genes (112): RXRA AKAP8L TENM4 FAAH CILP C19orf33 NFATC1 CUEDC1 LBP SRGAP3 CC2D1A CLDN14 SH3TC1 PDE6A RUNX3 LETM1 PSD4 AHCYL2 TEAD1 APOL6 AQP6 SLC6A4 LIMS2 RAP1GAP BBOF1 GNAL PRMT2IP ERG SPTAN1 CERCAM HDHD3 CA6 SEMA4D PPP1R13L SBNO2 PHACTR3 TMEM212 U2AF2 BCR FAM221B SPRED3 TET3 LIMS1 RAB11FIP3 MDGA1 IL17B HAUS6 VAV1 NCOR2 HDAC7 CSAD LY6G5C ADCY2 WFS1 PRR23B IL16 COQ8B NINL LCE2A F2RL3 ACAN SYT8 ENPP1 TRPM2 PPFIA4 FBXO34 CARD14 GRK1 RRBP1 ATXN7L1 FOXL1 LRRN4 SLC5A10 PLEC HAPLN1 BNC2 PATL2 PTPRK MTSS2 TESMIN PRR5 GSE1 SPEG TTC38 UPP1 ARFGAP3 TMEM94 MARCKSL1 PGPEP1L TENT4A POLD1 PRKCD FGD2 TIPE3 SLC38A8 CDK5RAP2 PLEKHB1 CHFR KCNK5 VGLL4 B3GNT7 SPATC1 SPSB4 BMP8A PKN3 EPS8L2 CORO7-PAM16 WFDC1 MAST2 ACSL6 SOX9 COL2A1
Column: 41467_2020_15020_MOESM3_ESM.xlsx-AMH-derived-Unnamed_25
Caption: Next, using the chimpanzee samples, we were able to determine for **2**  Supplementary Data 2

Genes (450): BCR RIN2 RFX8 SH3GL1 PRUNE2 MAPRE2 RAP1GAP MAST4 NFATC2 RHEB KAZN SORCS2 ANKRD10 ABTB3 CDC42SE2 PDE10A MLLT1 SAFB RAI14 CUEDC1 ARID1B PRR5-ARHGAP8 PALD1 CREB5 TEAD1 PARVB CSMD2 WDR25 SAP30BP RORA HUNK RRBP1 TRPV4 HDHD3 PFKFB3 PSMA1 PDIA5 NCOR2 SPHK2 CC2D1A TTYH3 PLXND1 TGFBR2 TSHZ3 GABBR2 EXD3 RALGPS1 SOBP SCUBE1 GNG7 ZDHHC14 DGCR2 VAV2 DGKG COL18A1 SMAD3 SUN1 COTL1 SDK1 LIMS1 WWOX ARHGAP23 C3orf22 ERC2 TACC2 ACSL6 SDHA PARP16 ITPKC HS3ST1 GNB1L TMEM94 CACNA1C GAN JAKMIP3 MRPL4 TIAM1 DAB2IP PATJ ADAM12 COL27A1 CEMIP NIBAN2 NKX2-5 PPARGC1B CDON COL23A1 SPTBN2 LRRN4 RGS12 AQP6 CREBBP PRKCA ZNF385D TECTA RUNX1 FPGS TCF4 SCAF4 CDH23 TBCD SPIDR AFAP1 FERMT2 KCNK9 AFF3 DAPK2 TXNDC11 ALX4 NFIX RASGEF1A KIF5C KCNK5 SLC35F1 MSMO1 CIMIP4 CDC123 KIF13A MAGI1 VAC14 TSPAN15 DGAT2 PARP10 SLC22A23 GRID1 RND2 TLE1 RFTN1 LY6G5C NFIC TCF7L2 EGFR MEIS2 LIMK2 ALPL PLCG1 ADAMTS17 CRISPLD1 PDE6A POLR3H AHDC1 USP40 KMT5B PLEKHB1 SH3PXD2A FBLN1 TTC38 NDRG1 NDST1 PI4KA PARP1 ITGA6 RAB11FIP5 RHOA TNFRSF8 MYO9B SMOC2 UVRAG ZNF609 SOX9 KCNN3 BBOF1 PPP1R13L BNC2 PGPEP1L SYN3 DOCK5 TECPR2 PKNOX2 EYA2 MGLL HAPLN1 LRRC41 COL21A1 CHFR PTPRE TENT4A CRYL1 PHACTR3 SH3TC1 FOXP1 TOM1L2 ATP9B TRPM2 GGN SDC2 SH3BP5 CHD7 REXO1 AHCYL2 TAB1 ERG ARHGAP10 TDRP NINL SATB2 FBXO34 KCNE1 CPAMD8 RUNX3 SACK1A CACNA2D3 PLEKHA6 JADE2 CELSR2 ZBTB20 PRR23B SRGAP3 ATXN7L1 RAB31 LBP CDK5RAP2 LASP1 NMUR1 KIAA1671 COL13A1 TASP1 PATL2 BRI3 TRPM3 IL16 KLHL26 ENPP3 AMPD3 COL4A2 TMEM80 TEKT5 SH3BP2 NCMAP PAPPA2 FBRSL1 CSGALNACT1 CDC42BPB LCE2A CRTC1 ZXDC STAB1 DSG2 EPHB2 WFS1 TRAPPC9 TENM3 RXRA GREM1 TPD52L2 FAAH ATP7B ZC3H3 CMIP METTL8 SPTAN1 PACS2 GLI2 KCNAB2 TBC1D1 YPEL2 VPS26B F13A1 COMMD1 SBNO2 PTDSS2 ST6GALNAC2 ZBTB46 CORO7-PAM16 APOL6 SLC1A7 UPP1 RUVBL1 LEF1 EPB41L1 NPAS2 PHF21A IQSEC3 VPS28 SLC39A11 APBB2 FHAD1 MBOAT1 LCA5 THEMIS2 PSD4 CSAD LHPP MDGA1 TBC1D16 SEMA4D NGEF TGFBR3 ZMIZ1 NTM NFATC1 USP43 JAZF1 KIF24 IRAG1 ADARB1 HIP1R NEURL1 SCAPER ZMYND8 EPHB3 FOXK1 MLPH NCOA3 TET3 CPXM2 PRR5 ARHGEF1 HSD17B13 ACVR1 TRPC4AP WIZ LMX1B FAM222A SMOC1 PPM1H SLC20A1 PLAGL2 TNRC6B SLC43A2 BRME1 SETD4 LRFN1 CCDC106 SPATS2 PRKCD ITGA11 TSHZ1 KMT2C TMEM212 WWP2 COL22A1 SYNDIG1 SNED1 PNPLA7 WTIP CORIN HR NR1H2 CA6 GLI3 APCDD1L TNRC6C CELSR1 STX8 HNRNPA1 HOXA13 CAMK1D CMC1 GRK5 ARHGEF10 SLC15A3 CLDN14 SPEG TMCC2 ZNF827 TRABD2B ADAMTSL3 PTPRJ SHC4 AGAP1 AACS TSPAN5 TMEM8B CARD14 TP53BP2 FARP1 PKN3 NKD2 DIP2C KIF26B SLC38A8 TIPE3 VGLL4 FGFRL1 CRISPLD2 TENM4 SYTL3 ALPK2 IL17B COL9A3 ANAPC16 GNAL ERC1 PPFIA4 C9orf50 MCC PREX1 KIF1C LETM1 VDAC1 RUFY1 WBP1L GPSM1 EPS8L2 PRMT2IP MAEA COLQ POC1A AUTS2 ABTB2 ZHX2 ALOX5AP BCL2L11 SPATA13 GAREM1 IPPK CHRD SPSB4 ARHGEF10L SHC2 XYLT1 FAM178B ST3GAL4 LDLRAD4 TBC1D22A NAV1 JUP EHBP1L1 COLEC12 RAB3IL1 SLC7A5 TMEM255B GALNT18 C1QTNF8 PMEPA1 LIMCH1 CYTH3 ENPP1 ZNF423 CAMTA1 TESMIN HMGCLL1 COL5A1 MGRN1 MLLT10 TLL2 RGMA NOL4L SLC6A4 PNPLA6 RAB11FIP3 CILP NPRL3 KLF5 GPR158 ASB13 VAV1 ZNF618 RILPL2
Column: 41467_2020_15020_MOESM3_ESM.xlsx-AMH-derived-Unnamed_27
Caption: Next, using the chimpanzee samples, we were able to determine for **2**  Supplementary Data 2

Genes (576): ARFGAP3 UROC1 IL16 GLI2 SPO11 RAP1GAP PPP1R13L FZR1 SLC5A10 SFMBT2 ACVR1 LRRC3 CBR1 ATP9B GNA13 CARD14 ARK2N SUN3 ZNF397 REEP5 REEP6 ATXN7L1 CDON LASP1NB SH3BP2 TNFRSF8 CBX5 WARS1 CHD7 PWP1 SCAPER SEMA5B LBP AMZ1 VGLL4 GNA12 ANO1 ITGA6 SPATC1 NCKAP5 ICAM1 REV1 MAF EAF1 LIMS1 AHCYL2 CCT4 WWP2 CD82 STON2 MVB12B TENM3 BCL6 ANO9 COL23A1 TTR SH3PXD2A CCT5 PITPNM3 CST7 PDXK ARHGAP10 TCF4 GALNT12 CDC42BPB UBE2QL1 ZNF462 RNFT2 KCNK5 TPM1 CORO7-PAM16 TMEM179 FAM221B PRR5 MPC1 AP5Z1 HAPLN1 C6orf120 TUBB2B RHEB PHC2 IRAG1 PI4KA SLC22A2 PSD2 SPATA13 HABP2 CALHM3 METTL6 HAUS6 VDAC1 SRRM1 GPR6 TMEM94 GSE1 SIK1 ZBTB43 UGT1A8 TGFBR2 PTX4 TCF7L2 ISX ADAMTS8 KIF13A EEFSEC PDE6A SAFB2 OPN4 MYH9 LRRC38 P2RX2 DRC3 KAZN ACSL6 TOP6BL PRR23B COL4A1 SEMA4D PRDX3 IL17B NRN1 CYGB TCTA ZNF469 PDSS2 C1orf159 FAT1 APOC3 GFPT2 CA6 L1TD1 MEDAG UVRAG MPST LY6D MGAT4A CREB5 FZD8 PNOC CIPC SDC2 APBB2 CLN6 PAPSS1 KIF26B BBOF1 OPALIN MAST2 NOXA1 ZSWIM4 ALKAL2 VAT1 ECRG4 ZMIZ1 FAAH PLEKHB1 CRYBB1 MGLL ARHGEF10L POLD1 CLDN14 LAPTM4B ENDOV EGFR KLHDC4 U2AF2 FAM178B NDRG1 SH3TC1 HGFAC AUTS2 ADAMTS10 C2CD4C MEIS2 LRIG1 TNFRSF1B CLPP RUNX1 RHOBTB2 MALT1 IQSEC1 DNMT1 GSG1 HERC6 KCNK9 GNAL BPIFB2 DLGAP2 ARHGAP23 KRTAP19-8 FOXL1 PSD4 PTGR3 CDK5RAP2 OSGIN1 SC5D CAPN8 GRK1 SMOC2 INCA1 SVIL APCDD1L BTBD16 THBS2 CLRN3 CILP NUDT2 VLDLR VAC14 APOL6 SPIDR RASGRP1 SPEG SRGAP3 PRMT2IP PTPN1 CD300E NT5DC4 SYN3 PARP16 TECTB ANGPTL2 RFT1 PHACTR3 CERCAM NUDT16L1 PREX1 TASOR2 SMIM21 NCOA3 TRNP1 PLEKHA6 WNT4 EPS8L2 NMUR1 ANKRD10 MARCKSL1 CCDC70 NFIA CIMIP1 TRPM2 COL18A1 C14orf180 SUN1 KIF12 DIS3 MYO9B BNC2 NTMT1 LIMCH1 TNRC18 PMFBP1 LITAF MED23 SDK1 ZCWPW2 DACT2 NPVF NCOR2 COL5A1 MAST4 UBE2E2 WASF2 FOXP1 ACAN COL27A1 RORA ZMYND8 CHFR SMC1B COP1 PRMT2 PEX16 NUDT18 FOXK1 ABCC6 WFDC1 PTPRK STAP2 LCE2A ZNF532 COL6A2 DYNLT2B UPF1 ZNF827 RAB3GAP2 POLR3A NSMCE4A TRPM3 TENT4A SLC19A1 CAT AQP6 TM9SF2 FOXA2 ADAR ERICH1 JAG1 BRDT TACC2 NPHP4 EFHD2 COL21A1 HCFC1R1 KCNJ13 RXRA CALML5 CD6 GET1 ACTR3B MYT1L ALDH3B2 NACC1 PITPNA JAZF1 SPRED2 COMT SSMEM1 PRKDC SYT8 WNT5A CC2D1A B3GNT7 CDH23 TBX3 ATP7B IRX3 LRRN4 AHSP LSG1 SHC4 DHX37 TTYH3 SLC38A8 ZBTB40 PSMA1 HNF4G TMEM218 FRMD1 LTBP3 ZDHHC3 RAB11FIP3 FCN2 COL22A1 PLEKHO2 SRPRA WNK1 REXO1 SALL3 CTPS1 AHDC1 USP47 CA5A E2F3 CUEDC1 HAUS8 C19orf33 ARHGEF1 THPO HHAT SNRNP35 GNPNAT1 NINL MACROH2A2 SCAF4 UBAC1 IQCH ETV5 ITSN1 TBCD TTLL12 TBC1D16 DIO3 OGFOD2 LMX1A SLC26A1 SH2D3A NSMF HTRA3 PLET1 ERG GSDMD SPTBN1 CREG2 SAYSD1 USP43 PGPEP1L WFS1 THOC1 KCNH3 PPFIA4 TRPC4AP SOX9 COL2A1 KAT6B VAV2 NTM SAMD4B PLEC BTF3 FADS3 PIK3R5 GPATCH8 RUNX3 SLC12A7 DLGAP5 TMEM212 ERCC6L2 TRAP1 SLIT1 NDUFAF5 HDAC7 DAB2IP FOXL2NB RFLNA DOCK5 CPXM2 NOL4L TEAD1 KCNAB2 CCDC112 PALD1 SH2D3C HIBADH CELSR1 NPAS2 SORCS2 ADAMTSL5 TACR2 TBC1D1 ATP11B ARHGAP5 NAA20 BRF1 MAGI1 PLXNA2 TMPRSS9 ST3GAL5 WBP1L HS3ST1 FGD2 SKOR2 ADCY2 SBNO2 ADSL MSX2 IRF2BP2 TSSK2 HINT1 ADAMTS14 DPYSL4 SLC39A4 CTBP2 PKDREJ STPG2 FXYD4 ZNF423 LHPP NFATC1 ZNF396 SPSB4 STT3B ZBTB20 F2RL3 PATL2 MTHFSD UBE2E1 SLC5A9 CTHRC1 KLF4 BMP2 MDGA1 LMNB2 PDCD6 GPR158 GLI3 CHKA CYTH3 COMMD8 KBTBD11 PRLH SLC10A1 CMIP ZDHHC14 PTPRJ STAB1 POFUT2 EFCAB10 COL14A1 HPF1 SSTR2 SBF2 RPS14 DNAJC5 SEC24A CSDC2 CPQ PRKAG2 KDM8 B3GLCT ZHX2 COL13A1 DCAF17 DIP2C CFAP276 CSGALNACT1 BCL2A1 CLMP NUBP1 TMC8 KLHL36 PLXND1 ZNF618 CTDP1 SPMIP3 COL9A3 CIBAR2 PITRM1 SMPDL3B SPTAN1 CADM1 HBZ BCR ECE1 MAP3K13 DNAJC11 ACAD8 CMKLR1 MAP1LC3B TIPE3 SLC6A13 LY6G5C HDHD3 CRLF1 DHX32 PEX11G MTSS2 NUDT5 RPS6KA2 PKNOX2 TENM4 TMCC2 IRX4 DYNLT1 COQ8B PPARGC1B LIN9 HOXA13 CSAD HS6ST1 FOXF1 PSMG4 UQCRH STX16 AKAP8L CSNK2A3 SPRED3 TP53I11 MSX1 CRYGN MEF2A MED13L SLC6A4 ITGB4 RRBP1 C7orf33 KIAA0513 CHI3L1 LIMS2 TMIE ZBP1 GRAMD4 LETM1 GLCCI1 BMP8A MAEA
Column: 41467_2020_15020_MOESM3_ESM.xlsx-AMH-derived-Unnamed_30
Caption: Next, using the chimpanzee samples, we were able to determine for **2**  Supplementary Data 2

Genes (615): TMEM174 VPS28 KIF26B MYO9B SYTL3 LY6G5C FBXL14 FEM1B GINS2 C19orf33 SLC39A11 DHX38 PPP1R13L DGKG ZDHHC14 SLC5A10 RPUSD4 CHRD ANKRD10 RGMA GPAM JCAD LRSAM1 RTL10 HDHD3 CAMTA1 JAZF1 NACC2 MEIS2 OAT GPR17 SPTAN1 TPD52L2 EPB41L1 DAPK2 POLR3H DGCR2 POU3F3 VAPB ALOX5AP JADE2 FIG4 ATXN7L1 FGFRL1 CRLS1 RALGPS1 SLC48A1 ST6GALNAC2 LHPP MLLT10 ZHX2 IL16 COL6A1 GRK5 SLC1A7 CEP85L MAP1LC3B2 NUBPL HLX TMEM212 TM2D1 MB MAPRE1 PLK5 USP42 COLEC12 CMC1 NINL BOD1 YPEL2 FLRT2 MGAT5B ZMIZ1 CLEC3B VDAC1 PI16 LRCOL1 RAD23B TMEM80 HIVEP2 FZD6 APOL6 FAM241B GAN RGS12 TBC1D8 NAT10 MSMO1 DIP2A TIPE3 PRAMEF20 ABTB3 ARHGEF10 FPGS TCF7L2 SIN3B ANKS3 CRYL1 NMUR1 QTGAL SOD1 MAGI1 NUP210 ACTL9 PDE10A NOL4L EGFR PALD1 GAREM1 HOXA13 PARP10 AXIN2 MBOAT1 PRMT2IP COL18A1 TOM1L2 SOCS3 ZNF423 ZC3H3 PLCG1 IRAG1 UBAP1 ZNF385D GPR20 SLC6A4 ATP10D CLCN3 IRX3 PAPPA2 CDC42BPB FEZ1 PKNOX2 PRKCD MATN1 SAP30BP APC2 BRI3 ERG BUD13 C3orf70 TENT4A CREBBP TMEM204 SSTR5 HR THEM6 CAV1 NR1H2 SCAF4 SDC2 SIM2 TEX44 PDPR PREX1 PRKCA COL27A1 UGGT1 COL22A1 KIAA0753 VAC14 LDLRAD4 GREM1 ARHGAP19 CA6 PSRC1 DBH NFIX GGN ARHGAP23 LETM1 NPAS2 HAPLN3 KCNK5 PTPRE LRRN4 ZNF827 PDE6A LIMS1 SLC20A1 TXN2 MACF1 SCML4 RIN2 ARHGAP8 APCDD1L CDON CILP SYNDIG1 CHIT1 PACSIN2 KAZN TRPV4 PLIN2 RUNX3 CHD7 WDR25 CMIP CDC42 CCAR2 PLEKHA6 PNPLA6 SLC25A26 TMEM209 F13A1 KIF13A TRABD2B WWP2 ZNF395 JAKMIP3 CITED4 MTDH ALS2CL NDUFS6 NFATC2 FOXC2 HNRNPH1 SLC52A1 SERTAD4 LMX1B ATPSCKMT MPND SETD4 LASP1 HSPH1 TGFBR3 PBX3 TNFRSF8 CREB5 KDM8 WWOX HNRNPA1 CUEDC1 OR2A4 UVRAG TBC1D22A CCDC70 KLF13 AHCYL2 NCMAP GPR27 CIMIP6 SEL1L CRISPLD2 EPS8L2 RAI14 DGAT2 RAB11FIP5 CIMIP4 GPX4 IQSEC3 EDN2 C9orf152 ABTB1 HNRNPAB GABBR2 DOCK5 BANP SATB2 SPTBN2 COL2A1 HMGCLL1 ISG20 SLC15A3 KDM5A CLIC5 THEMIS2 FAAH TECTA TUBB2A TBC1D1 EPHB3 SPSB4 POSTN TENM4 COTL1 SLC22A1 TET3 NXNL2 TSHZ1 RAB31 INO80C FAM178B MLYCD AMPD3 MRGPRF LCA5 KLF6 USP40 ACP1 MRPS28 RIPOR3 ZMYND8 COL23A1 CCND1 MAPRE2 SPOCK2 LBP PACS2 EXD3 PARP16 ITGA6 TAB1 BNC2 LYL1 WBP1L SHC2 RHOA ADAMTS17 CSAD PTPRJ ZNF618 DYNC2I1 TFDP1 CHFR RAB28 SPOPL MEIS1 MAF FOXC1 FBXO25 EMP1 GALR1 FOXK1 NPRL3 PGPEP1L POC1A TMEM69 KIF5C RAB11FIP3 NFIC STAB1 CERK KCNN3 SDK1 SPATA13 MRPS23 BCL2L11 FBXO34 TEAD1 EIF5B HDAC1 DCP2 CENPP SIK1 ACVR1 FOXL1 KIF26A ADAD2 SLC43A2 TIAM1 PTDSS2 CRTC1 NCR2 CC2D1A SNN TSHZ3 KCNK17 GADD45B BTG4 ALPK2 ANK2 AACS CCSAP TADA2B CARD14 ICE1 DNTT SUN1 KLF5 ARHGEF10L DUSP29 FTO AFAP1 EHBP1L1 ENPP1 PATL2 VAV1 TEKT5 CRISPLD1 RNASET2 SH3PXD2A TMEM94 RHEB KMT2C SAFB HAP1 KIF25 SECISBP2 SCN3B ALX4 SACK1A IGLL1 AMZ1 IL17B ANKRD9 BBOF1 CDC123 GALNT18 SPHK2 OAZ2 ZDHHC19 TRPC4AP C16orf82 SLC7A5 PLAGL2 TTYH3 KCNK9 TRIB1 SPIDR FEM1C SEMA4D SMARCA2 NDST1 TBC1D16 ACSL6 SLC2A4RG GLI2 DAB2IP TSC2 PHACTR3 MAP3K6 TGFBR2 RAP1GAP PFKL LRRC41 SNED1 USP43 HAUS1 TMCC2 PATJ KLHL26 SMAD3 CYP26B1 AQP6 FAM222A TRPM2 MCRS1 PTS ZNF596 NTN1 UPP1 COL9A3 HSD17B13 MLPH TACC2 BRME1 ERC2 LRFN1 SPEG NCK2 SLC38A8 WFS1 SH3TC1 FZD2 CALML3 ITGA11 BMP7 PSMG1 SH3BP2 CFAP90 AGXT FOXL2 C3orf22 DACT2 CHST15 FGF1 PCDH8 RTN4R SOBP PLXND1 NKD2 CDH23 ATP9B LEF1 CPXM2 HIP1R RASA3 PSD4 ST3GAL4 ZRANB1 ADARB1 FOXP1 KCNAB2 LIMCH1 PKN3 SDHA REXO1 MLLT1 SMOC2 ADSS2 PRKAG2 WDR27 GPSM1 SEC61A1 CXXC5 ITPKC C9orf50 FBLN1 PSKH2 MAEA UNC50 PARP1 DEPTOR RXRG TMEM255B AHDC1 SCGB3A1 HAPLN1 GADD45G ASB13 ARID1B TLE1 CDK5RAP2 TESMIN WTIP GNAL HS3ST1 C19orf53 SPPL2B HUNK CCDC106 COL4A2 ARHGEF1 RXRA TSPAN15 METTL8 PLEKHB1 CELSR1 RRP1B TIGIT KIAA1671 NKX2-5 RILPL2 AGAP1 ATP7B ISM1 PRR5 SMOC1 PFKFB3 GRINA RRBP1 CLXN KMT5B NFATC1 PMEPA1 FERMT2 ITSN1 SH3BP5 RND2 S1PR2 NEURL1 LARGE2 TTC38 TNRC6B TRPM3 PNPLA7 MAST4 SHC4 BICDL2 MRPL4 ZSCAN20 RFTN1 PCK1 FOXD1 PRR23B SOX9 GLI3 WSCD2 TENT5B VGLL4 COMMD1 COL21A1 CAPN2 RAPGEF6 KCNE1 COL5A1 CSGALNACT1 NSMCE1 PPFIA4 RNF213 TMC6 PRUNE2 CDYL2 LCE2A RPS6KA2 CPAMD8 PDIA5 NDRG1 ITIH5 CLDN14 IGDCC3 PPARGC1B RAB3IL1 FHAD1 VAPA NCOR2 ALPL SRGAP3 ADAM12 RASGEF1A TSPAN5 CORO7-PAM16 ADAMTSL3 IRF2BPL COL13A1 TMEM8B RFX8 SNORC DSG2 TDRP TLE4 NAV1 THYN1 PARVB WIZ
Column: 41467_2020_15020_MOESM3_ESM.xlsx-AMH-derived-Unnamed_32
Caption: Next, using the chimpanzee samples, we were able to determine for **2**  Supplementary Data 2

Genes (601): ALOX5AP TSPAN5 PREX1 TSHZ1 C7orf33 CTBP2 KIF26B HOXA13 ITGB4 GSE1 ARFGAP3 DCP2 ISM1 GPR6 TMEM209 C16orf82 AKAP8L TGFBR2 SPTAN1 MARCKSL1 ICE1 RUNX3 LRSAM1 ST6GALNAC2 AUTS2 AMPD3 PALD1 BBOF1 NPRL3 SH3TC1 FERMT2 SYT8 GLI2 ARHGAP8 MPC1 TSPAN15 SYTL3 CD300E ZNF469 GALR1 CIMIP4 JAZF1 STON2 PTPRE GABBR2 COL21A1 HLX NDST1 FOXA2 KCNE1 SIK1 ENPP1 BRI3 ITGA11 KIF13A KDM8 KLHL26 RNF213 GALNT18 SLC7A5 EMP1 VAPA F13A1 SCAF4 SMARCA2 SATB2 ALPK2 UBE2E1 PTPN1 ITGA6 IQSEC3 RAPGEF6 LY6D YPEL2 ZNF596 EPHB3 TTYH3 LRRN4 PLEC PLET1 ATP7B MAGI1 ARHGEF10L MEIS2 GPR158 NCOR2 SRGAP3 LRRC3 SNN SDK1 TAB1 LIMS1 TMEM212 UVRAG NTN1 THYN1 FOXD1 APCDD1L TBC1D1 ISG20 CLIC5 KCNK5 ZBTB40 KMT2C BNC2 PNOC REV1 COL23A1 PLCG1 PGPEP1L COL6A1 THBS2 DNAJC5 ANK2 IRX4 ADARB1 LIMCH1 PSMG4 CTHRC1 CMIP MAEA MEF2A PSD4 PLXNA2 BCR LRFN1 CSNK2A3 KLF6 PRMT2IP TBC1D16 VAV1 APOL6 TSHZ3 LEF1 COL18A1 AHCYL2 CERCAM FAM178B GAREM1 SEMA4D CAMTA1 UBAC1 HDAC7 GGN TRABD2B NINL ECRG4 NFIA RFTN1 FAAH VGLL4 NCR2 AACS TENM4 GRK1 ANGPTL2 LBP CAPN2 CILP COL14A1 NEURL1 SOBP FGFRL1 OPALIN GRAMD4 RAB11FIP3 HS6ST1 PTPRK PLK5 VAV2 RAB3IL1 ACSL6 CLXN RFLNA SLC20A1 PITPNM3 NKX2-5 TECTA SLC38A8 PI4KA LIMS2 TBX3 BCL6 BANP ACTL9 RND2 THOC1 KCNK17 NAT10 ERCC6L2 F2RL3 C1orf159 PRLH FAM222A SBNO2 PRMT2 ZHX2 ZBTB20 CPAMD8 TENM3 SLC6A4 KLF13 METTL8 CRTC1 MAPRE1 ADCY2 MAF TMEM94 BCL2L11 SPHK2 ZNF827 DOCK5 CRISPLD2 BMP7 TMEM204 TXN2 KAZN SPOPL TMC6 CRYGN FEM1C DAB2IP ATP9B PRR23B JAKMIP3 U2AF2 ITSN1 USP43 LCA5 PRKCD UBAP1 KIF26A VAC14 SOX9 ALX4 ADAMTS17 DIP2C PRR5 FOXP1 PARVB PTDSS2 IGDCC3 MAST2 ZSCAN20 NUDT16L1 REXO1 SLC15A3 ADAM12 IRX3 ZC3H3 NKD2 PDPR ARHGAP23 CPXM2 ATXN7L1 FOXL2 TRPC4AP CREB5 STAB1 HSPH1 CXXC5 TMEM255B SHC2 FOXC1 CHI3L1 SACK1A LCE2A ANKRD9 PFKFB3 ZMIZ1 CDC42BPB ALDH3B2 ZNF396 SH3PXD2A CHRD TMEM179 SLC2A4RG TET3 ACVR1 SEC61A1 PSKH2 IL17B TBCD MAP1LC3B2 NMUR1 HS3ST1 COL4A2 SH3BP5 RRP1B SNED1 NDRG1 CLDN14 TRPM2 USP40 PNPLA6 HERC6 SVIL FZD2 STX16 WTIP IQSEC1 MLLT1 SAFB LARGE2 SLC22A2 AXIN2 FGD2 PDIA5 TESMIN ASB13 SFMBT2 FPGS CIMIP6 LAPTM4B UPP1 KCNN3 GFPT2 SALL3 APC2 MTSS2 FHAD1 IRF2BPL WWOX MRPL4 SLC52A1 PARP1 SMAD3 CHD7 LETM1 NFATC1 CSGALNACT1 PMFBP1 COL13A1 ANKRD10 KLF5 CCAR2 TNFRSF8 RXRA LRRC41 CMKLR1 ISX NPAS2 FOXK1 MSX2 PLEKHA6 BMP2 NT5DC4 NUP210 DYNLT2B SLIT1 LYL1 SYNDIG1 SPSB4 SHC4 SUN1 MPND RHOA TNRC18 C19orf53 MBOAT1 ZNF423 SPATC1 ERC2 SMOC2 ARHGAP10 RASGEF1A WFS1 ARHGEF1 RGMA AMZ1 RGS12 VPS28 BCL2A1 MGLL B3GNT7 KMT5B HNRNPA1 GNA12 ZNF618 PRUNE2 NCMAP IRAG1 COLEC12 ZNF385D ACTR3B ATPSCKMT SPIDR CRISPLD1 TEKT5 RTL10 ERG RAB28 PLXND1 LDLRAD4 BMP8A CLEC3B GNAL ALKAL2 FOXC2 WBP1L CC2D1A MLLT10 SLC5A10 PPP1R13L NUDT5 TMPRSS9 PATL2 ITPKC OR2A4 CELSR1 PDCD6 HAPLN1 CCDC70 ALPL SORCS2 ATP10D CALML3 HUNK DSG2 HPF1 BICDL2 COL2A1 TDRP FEM1B SMIM21 PSMA1 COMMD1 ANO1 EPS8L2 DGCR2 RASA3 RAP1GAP POU3F3 RRBP1 SMOC1 THEMIS2 LRCOL1 CDON EHBP1L1 CDK5RAP2 PKN3 DACT2 TENT4A ARHGEF10 MGAT4A RHEB MAPRE2 MAST4 LMX1A CADM1 TCF7L2 NTM LRIG1 KIF12 FBLN1 TRPV4 FBXO34 HNRNPH1 ERICH1 HMGCLL1 SSTR5 PHACTR3 POLD1 CUEDC1 COL5A1 SIM2 PARP16 HHAT SCML4 ST3GAL4 MYT1L CLMP GLI3 CREG2 EGFR SCAPER ZMYND8 TOM1L2 SOD1 NFIC CITED4 PBX3 C3orf70 CREBBP SPTBN2 PTPRJ ZDHHC14 WWP2 MATN1 HDHD3 MYO9B SNORC ETV5 ABTB3 OSGIN1 PDE6A KCNAB2 WASF2 CSAD DNMT1 TMCC2 NFIX SH3BP2 ADSL COL22A1 CA6 WNT4 ACAN GPSM1 CORO7-PAM16 GPAM PAPPA2 OAZ2 COL9A3 SLC6A13 TIPE3 ARHGAP5 COTL1 SETD4 PNPLA7 EXD3 PPARGC1B NOL4L CYP26B1 SDC2 GADD45B ADAMTSL3 RTN4R HIP1R TRAP1 LHPP JADE2 ARK2N TACC2 KAT6B TEAD1 KCNH3 PSRC1 SLC12A7 CYTH3 POLR3H IL16 ALS2CL WDR25 TLE1 WFDC1 BRME1 RILPL2 TEX44 PSMG1 COL27A1 RPS6KA2 WNK1 SPMIP3 BUD13 BTBD16 LRRC38 BRF1 AHDC1 RIN2 C19orf33 LY6G5C SPATA13 ZNF532 HAUS6 CARD14 TMEM8B CHFR C9orf50 TTC38 LMX1B SERTAD4 GRK5 PATJ KLF4 PITPNA TMEM174 AQP6 PPFIA4 KCNK9 PMEPA1 TRNP1 PLEKHB1 AGAP1 VDAC1 TIAM1 NUDT18 PKNOX2 FLRT2 TRPM3 MSX1 SOCS3 CMC1 SLC19A1 MSMO1 OAT GLCCI1 CDH23 LASP1NB C3orf22 SPEG
Column: 41467_2020_15020_MOESM3_ESM.xlsx-AMH-derived-Unnamed_34
Caption: Next, using the chimpanzee samples, we were able to determine for **2**  Supplementary Data 2

Genes (447): PTPRJ ZHX2 CAMK1D AGAP1 ZNF609 B3GNT7 AHCYL2 COLQ FAM222A COL21A1 NGEF RFTN1 TSPAN15 TMEM212 GNB1L ZNF618 HS3ST1 RRBP1 SPATC1 ST3GAL4 RAP1GAP PRKCA TECTA TCF7L2 LBP PARP16 GLI3 HMGCLL1 LCA5 FHAD1 NIBAN2 FAM178B KMT2C TEAD1 SYN3 KIAA1671 PACS2 RGMA GNG7 PSD4 PAPPA2 PLAGL2 HR VPS26B PRUNE2 TSHZ1 LDLRAD4 IL16 CSMD2 RILPL2 PALD1 ALPL ARHGAP23 TRAPPC9 TOM1L2 MGLL MAST2 YPEL2 AQP6 FOXP1 CDC42BPB PKN3 BBOF1 EPS8L2 TET3 ARHGEF10L MAPRE2 COL4A2 LIMCH1 AFF3 AMPD3 EHBP1L1 NFATC2 RALGPS1 LY6G5C IQSEC3 BCR NFIX NPAS2 ARHGEF1 NFATC1 TNRC6C FERMT2 XYLT1 FBLN1 MLLT1 ITGA11 FAAH SLC35F1 CHD7 KCNE1 PPM1H EXD3 PPARGC1B NMUR1 TLE1 SYNDIG1 BRI3 APOL6 MDGA1 C9orf50 KCNK5 NCMAP GSE1 TXNDC11 ASB13 DAPK2 ZXDC NEURL1 WFS1 AACS TBCD TNRC6B MLPH PRR5 LETM1 UPP1 DGKG MCC PRR5-ARHGAP8 SPIDR ACVR1 PLXND1 CRISPLD1 VAV2 CA6 POLR3H CPXM2 PATL2 KCNK9 CDC42SE2 HAPLN1 IL17B PHACTR3 RHEB TRPM3 SPHK2 PDE6A NKD2 C3orf22 GAREM1 RAI14 APBB2 GABBR2 POC1A IRAG1 MAGI1 ARHGAP10 SPTAN1 ZMIZ1 ZNF827 ADAM12 TRPV4 CORO7-PAM16 TBC1D16 PARVB VDAC1 SNED1 TGFBR2 TESMIN ADARB1 F2RL3 PLEKHA6 TBC1D22A SLC43A2 REXO1 ALOX5AP PPFIA4 WWP2 PNPLA7 EPHB2 PI4KA COL9A3 TCF4 TRABD2B SETD4 NCOR2 RAB11FIP3 SUN1 SH3TC1 RUNX3 RFX8 CREBBP SMOC1 APCDD1L TMEM94 RASGEF1A MSMO1 DIP2C AHDC1 RGS12 KIF13A PSMA1 MYO9B HIP1R SH3GL1 NCOA3 ABTB3 NPRL3 LASP1 MAEA PATJ TLL2 CDC123 F13A1 CELSR1 SYT8 GRID1 NKX2-5 TTC38 WWOX SH3BP2 ST6GALNAC2 SLC22A23 TSPAN5 COL22A1 SMOC2 ADAMTS17 PFKFB3 JAZF1 CACNA2D3 PARP1 TP53BP2 CARD14 NDRG1 CSAD FBXO34 ENPP3 WFDC1 RHOA COL13A1 COL27A1 VGLL4 UVRAG PLCG1 LRFN1 TMEM255B NOL4L EPB41L1 SCAPER KIF24 KLF5 CYTH3 GRK5 CPAMD8 PGPEP1L SPTBN2 DGCR2 NAV1 SYTL3 COLEC12 TIPE3 HNRNPA1 STX8 MBOAT1 HUNK CLDN14 USP40 SPSB4 TSHZ3 ARID1B ZBTB46 GALNT18 SOBP CORIN LCE2A SLC39A11 PLEKHB1 MARCKSL1 ENPP1 TACC2 PKNOX2 WBP1L SPEG COL18A1 NDST1 SOX9 SPATA13 FGFRL1 HDHD3 KLHL26 SDC2 CHRD RIN2 SHC2 NTM ARFGAP3 AUTS2 KIF26B PREX1 CRISPLD2 ZC3H3 VAC14 PDE10A CMC1 TTYH3 KCNAB2 FOXK1 FARP1 RUNX1 COTL1 KAZN TENM4 LEF1 DGAT2 CIMIP4 KMT5B BRME1 LMX1B CDON NINL NFIC SMAD3 BMP8A GNAL PRMT2IP SAP30BP ACAN JADE2 PTPRK VAV1 TAB1 ITGA6 BNC2 SH3PXD2A GLI2 TENT4A COL5A1 CREB5 PRKCD RORA THEMIS2 SCUBE1 TEKT5 CDH23 SHC4 CMIP ZBTB20 TPD52L2 GPR158 MGRN1 EYA2 TENM3 EGFR TRPC4AP LIMS1 ALPK2 PTDSS2 ANKRD10 SLC15A3 CUEDC1 FGD2 HAUS6 RXRA TMCC2 LRRC41 KIF5C ATXN7L1 LHPP GRK1 MEIS2 ABTB2 TRPM2 TDRP TGFBR3 SBNO2 ZNF423 SATB2 CDK5RAP2 TIAM1 CACNA1C PNPLA6 SDHA SPATS2 SORCS2 VPS28 RUFY1 ADAMTSL3 ALX4 CC2D1A FPGS KIF1C ATP9B TNFRSF8 EPHB3 SAFB USP43 DAB2IP RUVBL1 ZNF385D ANAPC16 SLC38A8 WDR25 PHF21A GAN KCNN3 ADCY2 PDIA5 SCAF4 SDK1 PMEPA1 CRTC1 ZDHHC14 HDAC7 CELSR2 MAST4 JAKMIP3 ERG CILP LIMK2 CSGALNACT1 ERC1 PRR23B COL23A1 SLC7A5 SRGAP3 ARHGEF10 SEMA4D FOXL1 ERC2 LRRN4 COMMD1 ATP7B STAB1 AFAP1 TECPR2 PTPRE TBC1D1 CERCAM MLLT10 CHFR PPP1R13L CAMTA1 SH3BP5 METTL8 DSG2 TASP1 WTIP FBRSL1 ZMYND8 JUP BCL2L11 ACSL6 MRPL4 RAB3IL1 SLC6A4 DOCK5
Column: 41467_2020_15020_MOESM3_ESM.xlsx-AMH-derived-Unnamed_35
Caption: Next, using the chimpanzee samples, we were able to determine for **2**  Supplementary Data 2

Genes (122): ARHGEF19 ZMIZ2 TPCN1 MYO7A TMCO6 NIBAN2 TG ZC3H4 FMOD RANBP1 GPRC5C MAB21L4 RHOD TAF5 ANO7 FGFR3 GPT2 RAP1GAP2 SNUPN HAS3 BRF1 GJA3 SFMBT1 CALML6 PSME4 CYTL1 PACSIN2 GFOD2 TMEM50B GPSM2 C19orf33 NUDT14 EXTL1 NELFA OLFM1 RSRP1 PCM1 HNRNPM SH2B3 HDGFL2 ARFGAP1 CACNA2D2 COL11A2 NFATC1 ABCA2 TRAM2 CPT1C SNRNP35 FASN TIFA CTBP2 CS ZSWIM8 SEMA4B STK32C SETD1A GRSF1 TNS3 CTDSPL2 TCF3 TRAF1 ADPRHL1 PPIF MXRA7 CXCR5 PHRF1 BRICD5 KCNK5 ANKRD53 SPPL2B SHANK2 NKD2 SEPTIN10 PDZRN3 SHMT2 SLC28A1 SLC6A20 TGFBR3 FAM178B CMKLR1 GOLGA2 FZR1 P3H2 MOB2 MRC2 PRTG SYNE2 SNX22 DAGLB TEF IHO1 TXNDC15 DUSP1 NGEF ATP2B4 BCAR1 TNS2 LRRC45 ACOXL CDK13 PPRC1 VAC14 SLC35E4 AKNA CEP192 SEC14L1 SLC7A2 ABR ACSL1 COX14 APOL3 TBXA2R SOCS3 C11orf16 GPSM1 MICAL2 COL17A1 C1orf198 RNPEPL1 TTLL13 PHYHD1 TRA2A
Column: 41467_2020_15020_MOESM3_ESM.xlsx-Archaic-derived-Unnamed_25
Caption: Next, using the chimpanzee samples, we were able to determine for **2**  Supplementary Data 2

Genes (538): ANKRD6 COL11A2 KAT6A TG COL27A1 EP300 LRRC8A BOD1 TTPAL WDHD1 LSP1 SLC36A1 DOK2 PPP2R5C GALNT2 ERC1 CALN1 OLFM1 MACROD1 CHST11 ATP2C2 WNK2 LRP6 ZFHX3 RGS19 TBXAS1 NTRK3 FAM20B AUTS2 PTPRJ PIK3C2A COG5 GSTZ1 IHO1 CA8 SNX29 UBASH3B GPRC5C PPP6R3 SLC7A1 CAPZB NFATC1 AMZ1 LDLRAD4 FAM222A ZNF385D GALNT17 TRAF3IP2 RGS7 GNA11 WSCD2 ZMYM1 DCAF5 UMODL1 STAT3 ZNF701 CDK5RAP2 OSBPL5 TSPAN17 PRDM16 ZDHHC7 TACC2 SBNO1 SEMA4B DAPK2 LASP1 DAG1 PPP1R14C NEDD4 ATXN10 DCAKD SDK2 SUFU CLIC4 SRPK2 DNAH17 CLPTM1 TRPS1 UNC5C SETD5 PPP1R3C AFF4 SDC2 CXCR5 RSRP1 KCTD5 MOB2 SORL1 COLGALT1 MYO1D RGS3 SLC2A1 NFYC RYBP UBTD1 GPT2 SLC6A13 FIS1 MOB3B LZIC LDLRAD3 SPTLC2 SCARF1 DIDO1 BEGAIN BCL2L1 ATP10A CLN8 GFOD2 MED27 SUGCT ZHX2 TRIM25 C1orf198 PCGF3 IBTK KSR2 SPEN VGLL4 GLTP SUSD5 MYO1F ORAI3 GRK5 ATXN7 PLXNA4 NTNG2 SLC28A1 MEGF11 RARS2 ATRN ARHGAP10 HDLBP CYB5A TPO GPR161 USP10 GPR176 TBX5 DIS3L2 BAIAP2L1 OSBPL10 UBE2K CREB3L2 ABTB2 FZD2 ZBTB46 KCNQ1 CSMD1 KIF26B MTRES1 ANKH HNRNPUL1 PBX3 PPP1R13B FGFR3 GRIK4 NIBAN2 LCOR PDE7B GLI2 BMPR1A INPP5B TBL1XR1 NSUN2 NREP NELFA ZMYND8 GDF1 HERC1 PHRF1 PDPN NYAP1 PLCE1 AGO2 PTCH1 TTLL11 ARHGEF17 SPSB1 ACOXL STRA6 SLC29A1 MYO15B SETD2 DDX6 RHOD ANAPC16 TPCN1 TNS2 SLMAP PIK3R2 FARP1 HSPA12A ANO7 CLMP CPNE2 TUBA1C ATP2B4 FBXW4 MRPL28 WNT7B BCAR1 L3MBTL2 ZNF362 FBXO31 CAMTA1 ZFP64 E2F2 HIP1 TMEM184B PHYHD1 CACHD1 PPARA FBLN2 ZMIZ1 SMPDL3B WDR20 TLE1 LIMD1 RTN4 TRARG1 PIGZ NPTN SMARCB1 BRD1 NEO1 GIT1 MORN1 MYOM3 ZFAND3 PSME4 GSPT1 PODN ZMIZ2 MYRF RASGRP2 A1CF JDP2 NFIX CPEB1 GJA3 COG1 ZDHHC11 MYO18A NOSIP POU2F1 SEPTIN10 SQSTM1 ZBTB16 CACTIN NMT2 IL17D EXT2 DCUN1D2 VAC14 ALDH3B2 C11orf16 SAFB2 TNFRSF19 MACROD2 SIM2 KIF26A RILPL2 PPARGC1B RIMBP2 RORA TGFBR2 CUX2 NGEF CYTL1 PLEKHG3 ZNF385B ATXN2 PALLD RPTOR INSR NDRG2 EPB41L1 PCNT SCARF2 XRCC1 HIVEP2 KAZN TSPAN5 SH3RF1 PUM1 ANXA11 RGS12 BANP TIAM2 CNST SLC35D4 DAGLB DSCAML1 FNDC3B SLC39A14 SPDEF SEZ6L TRAPPC9 TRERF1 PXK STK39 TMEM143 SLC12A7 GSG1L MTA1 DEAF1 ZNF653 CUBN PFKP GAS7 RPH3AL MAB21L4 IGSF9B ZNF430 FOXO3 FRMD4B SUN2 ZSWIM8 GSE1 AOPEP GNAL FMOD ANKRD53 EXTL1 ME3 KDM4B CDK13 RNF38 HAS2 MAPK6 HNRNPM PRKCA LMAN2L FAM178B TOLLIP TCF3 CTTN AKNA CLEC16A CD59 ALG1 PPRC1 ARHGEF19 AGAP1 TEF IQSEC1 GPSM1 APOL3 THRB SEC14L1 ZNF827 KLF3 NKD2 FOXN3 ADAMTS18 RPS6KA2 DCP1A FBLN7 ACOT11 STARD13 LTBP3 SDS STK32C TNS3 MKX SCUBE1 PXDN UVRAG SRSF3 FAM120B FAIM2 LUZP1 MTRFR YTHDF2 ATG7 FBXO2 CBLB PRKCZ ARK2N CEP192 RHOBTB3 ANKRD11 RNPEPL1 RCL1 MCC ZDHHC14 HHAT ADAMTS17 ZBTB10 TMEM240 PCSK2 ARHGEF10 MAD1L1 UBE2L3 NCOR2 SSBP3 DNAJC28 CPT1C FAM53B SLC27A4 RSU1 PDZRN3 NR1D2 MGA ZC3HAV1 IL4I1 P4HA3 SLC35C1 VAV2 TIFA HDAC4 MICAL2 DRC8 SH3GL1 MYO7A DUSP1 APBB2 RPRD2 CTBP2 CGNL1 BMS1 TUBD1 NACC2 TTC7B RCAN3 VPS53 SLC17A9 MOGAT2 PLD1 NAA60 PCM1 HAUS8 SOX6 SYNE2 MAP4 BOK HK1 PTPRG CDC14B KCNB1 IL6R CTDSPL2 CDKN2AIP KCNMA1 ACAN AKNAD1 TBC1D22A IRAK2 ACSL1 TRAF1 NUP93 PPIF PCSK6 AGPAT4 MDM2 RABGAP1 TBC1D24 CARD11 DISP3 COX14 POLD3 RAB7A TCF7L2 ABR RAPH1 PC NCOA3 GNB1L KCNK5 MICAL3 CD82 NCK2 ABCG1 ROR2 GRB10 LHPP SMOC2 PTEN TCFL5 TPCN2 ABCA2 NFATC2 PDE4D TMCO6 UHRF1 ACVR1B PACSIN2 SNRNP35 P3H2 SWI5 SORCS2 PDGFC SMYD3 C19orf12 TRABD2B DIP2C POU2F2 BCR DNASE1L2 TBCD PIEZO1 HDGFL2 CDC42BPB NTN1 PDE4B SLC43A2 FZR1 MAST3 LRRK1 DGKB ABCC6 KLHDC4 APP JMJD1C WDR5 MORC2 TGFBR3 XRCC3 CIC PPP1R12A MRAS FANCC SYNM NOTCH1 CSPG5 NCAPD2 MXRA7 RFT1 CALD1 TNFRSF8 MRC2 KAT6B ARHGEF3 KREMEN1 TUBGCP6 COL17A1 OLFM2
Column: 41467_2020_15020_MOESM3_ESM.xlsx-Archaic-derived-Unnamed_27
Caption: Next, using the chimpanzee samples, we were able to determine for **2**  Supplementary Data 2

Genes (646): PTPRG CCL24 RIOK3 PRKCZ C18orf63 PPP6R3 IRX6 TAMALIN LACTB CRISPLD2 UTRN PALLD LYRM7 TMEM263 PASK DNAAF4 NNMT MGAT4B KIAA0513 NIFK SGO1 SHISAL1 PDE4D GCOM1 TRPM6 TNS3 KIF26B TBXA2R COMT JOSD1 LEO1 APPL2 CRYZL1 ITPKC CACNA1H BRF1 TRIM8 ORM1 KAZN SEC14L1 NFATC2 STAP2 CCDC33 IBTK CDC42EP2 AKR1D1 DAGLB ZC3H6 TMEM50B C16orf89 SPG7 TEF SLC5A9 SDK2 FZR1 FBXL2 TMEM80 ALG1L2 CCNE1 VWDE ANKRD11 ELAVL3 LMO2 RIMBP2 GPATCH8 CPXM2 ZNF860 IFFO2 XPO7 AKIRIN2 AGPAT4 MTNAP1 NCBP2 VPS8 GPSM2 SPMIP3 NKX1-2 IGSF9B CRYL1 FAM178B SACS SULF2 MOB2 NXN MAB21L4 RMI2 MYO18A TASOR2 MYOM3 IPCEF1 APH1A BSN TDRD10 KCTD6 FLNB KCNK5 KLLN CHMP4C HS6ST1 ANGEL1 INTU PRR5L TNS2 BMPR1A POFUT2 TPX2 GPR22 APLF SMIM14 MAD1L1 CLIC3 TRPV4 PIM3 ANKRD2 ZDHHC11 ICE2 PDHA2 TNIK INPP5B ZBED4 ARHGAP5 ZC3H4 FAM180A TCF3 RGS12 CPAMD8 DIP2C EIF5AL1 CTDSPL2 CXCR5 ELK3 MYOM1 DOCK1 PUM1 CAMTA1 BRICD5 ATP8A1 FBXL7 XKR8 TG EPB41L1 ZMIZ2 VWF ELP6 ZMIZ1 MCTP2 GJA3 PIK3R1 MACROH2A1 RELT CD300A SLC49A3 MYO15B CMKLR1 KCNK9 KCNQ4 CBLB C11orf91 CEP192 SDC2 TIAM2 C14orf180 PTPRJ SEMA6D IFT38 SEPTIN9 SNX14 TNFRSF17 SMYD3 TAF5 SNRNP35 ATP2C2 LCOR AMZ1 PCM1 ZSWIM8 ARHGEF19 TRIML2 COL17A1 B3GALT1 FASN UBAP2 GAPVD1 CTBP2 FBRSL1 REEP5 NDUFAF5 HDLBP PDCL3 BANF1 ZNF385D TVP23A ZMYM6 ADPRHL1 DDX6 ARFGAP1 TBC1D24 GSAP OPRD1 ACSL1 RAB40B CLDN14 TRPM5 GRSF1 IL10RA MTMR14 PIK3R5 NUP188 CALML6 ABR HNRNPUL1 TIFA GSE1 SPMIP5 URM1 PDZRN3 FLRT1 DRD4 PBX3 ATP6V0A4 RFC5 TSEN54 THRB NFATC1 ZNF646 AKR7A2 MBP PIM1 LIPG NSMCE4A SH3RF2 NELFA MRGPRF RBM19 RANBP1 B3GALT5 DCAKD C17orf75 PTCHD3 CCR6 ATP1A1 TINCR B4GALNT3 ARHGEF40 ORC3 ENO1 ZNF32 VAC14 BORCS5 MBD3L3 ATP2B4 GXYLT2 NOMO3 UTP23 NTRK3 NKIRAS1 CSMD1 HSP90AB1 NTHL1 FNBP1 SALL1 CLPTM1 TSPYL5 C16orf95 POLR3H SLC35E4 ANKRD6 RABGAP1 PPP6R2 TASOR TCF7L2 SSTR2 C11orf16 JMJD1C CAPRIN1 REC114 CNOT1 PINLYP SNX1 ARF4 OPRL1 NUDT7 MACROD2 ABCG1 TMEM98 ZNF423 PPP3CC GPT2 NMNAT1 SLC6A20 PGP TRERF1 FICD FIS1 RUNX3 SLC39A10 PLEKHG1 MIA SACM1L PPP1R12A STK32B TMC8 TRIM62 PGPEP1L MGAT4A HSPA8 ADAMTS17 CCN2 RNPEPL1 PRSS23 RGS3 USP7 SNCB CNNM4 NACC1 CLASP1 AOPEP UCHL1 TIPRL TOR3A GID8 SYNE2 SHANK2 IL4 MPHOSPH9 ERC1 ARHGAP23 PPRC1 TNRC6C MED27 GPSM1 SHMT2 LRRC45 RANBP3 TACC3 SRARP RHBDD2 SUGCT NKD2 COQ4 HDGFL2 SEPTIN10 GAS7 F13A1 KBTBD11 CA5A MEIOC UBAC1 LRRC49 C19orf33 RCAN3 IFNK TPST1 TATDN2 IHO1 SGPP1 ZNF414 CHAF1A OSBPL5 ZNF33B GNA12 HNRNPM GAPDH RPS6KB1 CPNE2 KLHDC4 CACHD1 FAM163B NIBAN2 COL11A2 ACY3 TMCO6 SPSB1 KDM2A SLC25A33 RTN4 SNX22 UBASH3B PLEKHG6 IVNS1ABP NCOA3 GNA13 DACT2 SNCG HAS3 PLEKHG3 MYL10 SRD5A1 ATXN2 NGEF ZHX2 CRY2 ACOXL MRPS11 TMC5 NME9 KCNK15 PACSIN2 ZNF367 SGCB SORL1 IFI30 PLCE1 ARHGEF26 NCOR2 RSL1D1 NCK2 SETD2 PPDPFL NGRN C1QL3 CD276 SBNO1 ZC3HAV1L DOC2B ZNF714 UBALD1 POU2F1 RPS10-NUDT3 ING2 MYO7A POMT2 MIMS2 RASGRP1 ST3GAL5 OLFM1 APP ZNFX1 EDAR BRD3 RAP2B NXNL1 SMAD6 PRTG GOLGA2 SETD1A STAT5B SDSL UVRAG TECPR1 SLC6A12 KYAT1 SAMD8 HSP90AA1 GRB10 CUBN AK3 CTRB2 CARS2 SFMBT1 SH2B3 SEMA3C SH3RF1 DHTKD1 RGS7 TANC1 RIC8A CTDSPL SNN TLCD3A CHMP1B CPT1C RSRP1 COL18A1 RAP1GAP2 DSTN ZNF507 NCCRP1 RSRC1 ETV1 CALD1 SEMA4B TFB2M SLC36A2 HHAT TKT PDE4B TNFRSF1B DIS3L CTTN L3MBTL2 NRXN2 LDLRAD4 FGD6 LRRC38 TUG1 CLEC2L ANKH ENKUR CACNA2D2 PRKDC SLC28A1 ERGIC1 SLC7A2 TSPAN15 HMOX1 WNT5B MGA STT3B DNAH17 P3H2 PITPNA NARS1 SOCS3 OR13J1 DIDO1 TXNDC15 VAV2 ZFYVE21 ZNRD2 TTC38 ZFP64 HAO2 BCR SVBP DIP2A APOL3 MICAL2 DYNLRB2 RB1CC1 IL12RB1 SNUPN SOCS4 TRAF3IP2 ACOT11 TNKS2 TRAF1 SLC30A5 PTGR3 EXTL1 PLXNA4 ZMYND8 FRMD4B ISM2 DLX5 NPTX1 CS SEZ6L RCL1 GFOD2 STK38 MDGA1 TCP11 LYZL1 AKNA DGAT2 HNRNPK GRIK4 NYAP1 COX14 ATXN1 BATF TRAM2 HDIP1 C11orf86 GNE CRIP2 PSME4 KDM4B AIDA PAFAH2 E2F3 DDX49 SLC2A11 GDF9 VGLL4 PPARGC1B RIPOR2 RER1 PIEZO1 SLC7A10 PRRG2 PTCH1 USO1 ARK2C ULBP3 RNF113B CDC42BPB FBXO44 TNFSF10 PRELP GLRB CCDC116 TPO USP3 ABHD15 GFRA2 TRA2A ZMYM2 METAP1 IL4I1 DNAJC11 SLC43A2 SNTB1 ARHGAP10 TGFBR3 CCDC71L FBXL12 TSPAN18 ALPP HSPA12B SPPL2B AUTS2 DLL1 AP3M2 C22orf31 POLR3A ZNF217 C1orf198 STK32C GNG2 COG2 ZNF385B FSIP1 NUDT14 SAYSD1 METTL23 NSD2 BRSK2 EEA1 DLGAP2 RAB2A NTNG2 ZDHHC14 GPR31 KL COL6A2 CDK13 ABHD2 SEC16A DYNC1H1 CXCL17 TPCN1 PIK3C2A ACTN1 LIPT2 SLC45A4 UBE2G1 STXBP1 COL27A1 GALNT2 GNAQ PARD3B SUPT3H PRR19 BRD3OS
Column: 41467_2020_15020_MOESM3_ESM.xlsx-Archaic-derived-Unnamed_30
Caption: Next, using the chimpanzee samples, we were able to determine for **2**  Supplementary Data 2

Paper: PMC7055320 (part 1 of 4)
